Paper: PMC7982650 (part 34 of 45)
Source: Rummagene, which extracts columns of genes from supplementary tables. Genes are given as human symbols even where the study used another organism, and not in the table's order.

Column: Data_Sheet_2.xlsx-Table_S8-Unnamed_2
Caption: (Ishigaki et al., 2020). The details of the two GWAS data are provided in **Supplementary Table 1**  Click here for additional data file
Genes (2011): ABCA1, ABCA7, ABHD2, ABHD5, ABHD8, ABI3, ABRACL, ABTB1, ACAA1, ACAP2, ACER3, ACP3, ACP5, ACRBP, ACSL1, ACTB, ACTR2, ACTR3, ADA, ADA2, ADAM10, ADAM17, ADAMTSL4, ADAP1, ADAP2, ADAR, ADCY7, ADGRE1, ADGRE2, ADGRE3, ADIPOR1, ADISSP, ADK, ADM, ADPGK, ADPRH, AFG2B, AFMID, AFTPH, AGAP3, AGFG1, AGO1, AGO4, AGPAT2, AGPAT3, AGTPBP1, AGTRAP, AHCYL1, AHR, AIF1, AIFM3, AKIRIN2, AKR1A1, ALCAM, ALDH16A1, ALDH2, ALDH3B1, ALDOA, ALKBH7, ALOX5, ALPK1, AMFR, AMPD2, AMPD3, ANAPC15, ANKLE1, ANKRD13A, ANKRD13D, ANKRD22, ANKRD44, ANP32A, ANPEP, ANTKMT, ANXA5, AOAH, AP1B1, AP2A1, AP2S1, AP3B1, AP4E1, AP5B1, APAF1, APBB1IP, APBB3, APH1B, APLP2, APOBEC3A, APOBEC3B, APOBR, APOL6, AQP9, ARAP1, AREG, AREL1, ARF3, ARF5, ARFGEF1, ARHGAP17, ARHGAP24, ARHGAP26, ARHGAP27, ARHGAP30, ARHGEF10L, ARHGEF2, ARHGEF40, ARID1A, ARID3A, ARL11, ARL5B, ARL6IP4, ARL8A, ARL8B, ARLN, ARMH1, ARPC1B, ARPC2, ARPC3, ARPC4, ARPC5, ARPIN, ARRB1, ARRB2, ARRDC1, ARRDC4, ARSB, ASAH1, ASAP1, ASCL2, ASGR1, ASGR2, ASPHD2, ATAD2B, ATF3, ATF5, ATF6, ATG16L2, ATG3, ATG7, ATOSB, ATOX1, ATP11A, ATP13A3, ATP1B3, ATP2A2, ATP2B1, ATP5F1D, ATP5F1E, ATP5MC2, ATP5MC3, ATP5ME, ATP5MF, ATP5MG, ATP5MJ, ATP5MK, ATP5PB, ATP5PD, ATP5PO, ATP6V0A1, ATP6V0B, ATP6V0D1, ATP6V0E1, ATP6V1A, ATP6V1B2, ATP6V1C1, ATP6V1F, ATP6V1G1, ATP8B4, ATXN1, AURKA, AURKAIP1, AVPI1, AZI2, AZIN1, B3GNT5, B4GALT1, B4GALT5, BACH1, BASP1, BATF3, BAX, BAZ1A, BCAT1, BCKDK, BCL11A, BCL2A1, BCL2L11, BCL2L13, BCL3, BCL6, BEST1, BICD2, BID, BIRC2, BLOC1S1, BLOC1S2, BLOC1S6, BLTP3A, BLTP3B, BLVRA, BLVRB, BMF, BMP2K, BNIP2, BNIP3L, BOD1L1, BORCS8, BRI3, BRI3BP, BRK1, BROX, BST1, BTAF1, BTF3L4, C11orf21, C19orf38, C1orf162, C2CD2L, C3AR1, C4orf33, C5AR1, C5AR2, C6orf62, C9orf72, CAB39, CACNA2D3, CACNA2D4, CACUL1, CALHM6, CALM2, CALML4, CAMK1, CAMK1D, CAMK2D, CAMKK2, CANX, CAP1, CAPG, CAPNS1, CAPZA1, CAPZA2, CARD16, CARD19, CARD9, CARS2, CASP1, CASP4, CASP5, CASS4, CAST, CAT, CATIP, CATSPER1, CBFA2T3, CBL, CBR1, CBX4, CCDC112, CCDC159, CCDC170, CCDC57, CCDC69, CCDC88A, CCDC88B, CCNY, CCR1, CCR2, CCRL2, CCSAP, CD101, CD14, CD163, CD180, CD1D, CD244, CD300A, CD300C, CD300E, CD300LB, CD300LF, CD302, CD33, CD36, CD37, CD4, CD44, CD48, CD52, CD53, CD55, CD68, CD74, CD83, CD84, CD86, CD93, CDA, CDC42, CDC42EP2, CDC42SE1, CDC50A, CDH23, CDK5, CDKN1A, CDKN1B, CDV3, CEACAM3, CEACAM4, CEBPA, CEBPB, CEBPD, CEBPE, CELF1, CELF2, CENPW, CEP15, CEP170, CEP350, CERS6, CERT1, CES1, CFD, CFL1, CHCHD10, CHCHD5, CHCHD7, CHD1, CHLSN, CHML, CHMP1B, CHMP4B, CHN2, CHP1, CHPT1, CHST13, CHST15, CHST2, CIAO2A, CIITA, CIMAP1B, CISD2, CISD3, CKAP4, CKLF, CKS2, CLCN7, CLEC10A, CLEC11A, CLEC12A, CLEC1A, CLEC4A, CLEC4D, CLEC4E, CLEC4F, CLEC5A, CLEC7A, CLIC1, CLIP4, CLMN, CLTA, CLTC, CMIP, CMKLR1, CMPK2, CMTM2, CMTM6, CMTM7, CNDP2, CNIH4, CNOT1, CNPY3, CNTRL, COL8A2, COLGALT1, COMMD6, COMMD8, COMMD9, COMT, COP1, COPA, COPE, COQ2, CORO1A, CORO1B, CORO1C, CORO7, COTL1, COX14, COX17, COX4I1, COX5A, COX5B, COX6B1, COX7A2, COX7C, COX8A, COXFA4L3, CPPED1, CPSF2, CPVL, CR1, CREB5, CREBBP, CREBL2, CREBRF, CREG1, CRTAP, CS, CSDE1, CSF1R, CSF2RB, CSF3R, CSGALNACT2, CSK, CSNK2B, CST3, CST6, CSTA, CSTB, CTBP2, CTBS, CTDNEP1, CTNNA1, CTNNB1, CTSA, CTSB, CTSD, CTSH, CTSS, CTSZ, CUX1, CX3CR1, CXCL10, CXCL11, CXCL16, CXCL8, CXCL9, CYB5R4, CYBA, CYCS, CYFIP1, CYP1B1, CYP27A1, CYP2S1, CYRIA, CYRIB, CYSLTR2, CYTH4, DAGLB, DAPK1, DAPP1, DAZAP2, DBI, DBNL, DCAF12, DCP2, DCPH1, DCTN4, DDT, DDX21, DDX60L, DEDD2, DENND10, DENND1A, DENND3, DENND4B, DENND5A, DENND6B, DGAT2, DHRS4, DHRS4L2, DHRS9, DICER1, DIP2B, DIPK2A, DISC1, DLEU7, DLGAP3, DMXL2, DNAJC13, DNAJC15, DNAJC4, DNAJC5, DNASE2, DOCK10, DOCK2, DOCK5, DOCK8, DOK1, DOK2, DOK3, DOP1B, DOT1L, DPEP2, DPH3, DPYD, DPYSL2, DRAM1, DRAM2, DRAP1, DSE, DTX3L, DUSP1, DUSP23, DUSP3, DUSP6, DUSP7, DYNLT1, E2F2, E2F3, EAF2, ECHDC1, EDEM1, EDEM3, EEF1D, EEIG2, EFHD2, EFR3A, EHBP1L1, EIF1, EIF3A, EIF3H, EIF3K, EIF3M, EIF4A3, EIF4E2, EIF4E3, EIF4EBP1, EIF4EBP2, EIF4G2, ELL2, ELOB, EMILIN2, EMP3, ENO1, ENTPD1, ENY2, EP300, EPB41L3, EPHB2, EPN1, EPSTI1, ERAP1, ERBIN, ERCC1, EREG, ERO1A, ERP44, ESRRA, ETF1, ETHE1, ETS2, ETV3, ETV6, EVI2A, EVI2B, EVI5, EXOSC4, F13A1, FAAP20, FAM110A, FAM117B, FAM120A, FAM133B, FAM151B, FAM174C, FAM20C, FAM53C, FAM78A, FAM91A1, FAR1, FAU, FBN2, FBP1, FBXL5, FBXO33, FBXO41, FCAR, FCER1G, FCGR1A, FCGR2A, FCGR3A, FCGR3B, FCGRT, FCHO1, FCN1, FEM1C, FERMT3, FES, FFAR2, FFAR3, FGD2, FGD4, FGL2, FGR, FIBP, FIG4, FKBP15, FKBP1A, FKBP5, FLI1, FLII, FLT3, FLVCR2, FMNL1, FNDC3B, FNIP1, FNIP2, FOLR3, FOS, FOSB, FOSL2, FOXJ2, FOXN2, FPR1, FPR2, FPR3, FRAT1, FRAT2, FRMD3, FSD1L, FTH1, FTL, FUCA2, FUOM, FXYD5, FYB1, FYRD1, FZD1, FZD2, G0S2, GAA, GAB2, GABARAP, GABARAPL1, GALC, GALK1, GALNT1, GAPDH, GAPT, GAS7, GASK1B, GBGT1, GBP1, GBP2, GCA, GCH1, GCNT1, GDAP2, GDI2, GGA3, GIMAP2, GIT2, GLB1, GLIPR1, GLIPR2, GLRX, GLT1D1, GLTP, GLUL, GLYR1, GM2A, GMFB, GMFG, GMIP, GNA13, GNA15, GNAI2, GNAI3, GNAQ, GNB1, GNB2, GNB4, GNG5, GNGT2, GNS, GOLPH3, GPAT3, GPBAR1, GPCPD1, GPD2, GPR132, GPR137B, GPR141, GPR155, GPR162, GPR27, GPR35, GPR65, GPR84, GPSM3, GPX1, GPX4, GRB2, GRINA, GRK2, GRK3, GRN, GSAP, GSTO1, GSTP1, GSTZ1, GZF1, H2AJ, H2AZ1, H2AZ2, H3-3A, H3-3B, HACD4, HADHA, HAL, HAPSTR1, HAVCR2, HBEGF, HCAR2, HCAR3, HCK, HCLS1, HCST, HDAC9, HDGF, HEATR3, HECA, HERPUD1, HEXB, HIF1A, HIGD2A, HIPK1, HIPK3, HIVEP3, HK1, HK2, HK3, HLA-DMA, HLA-DMB, HLA-DOA, HLA-DPA1, HLA-DPB1, HLA-DQA1, HLA-DQA2, HLA-DQB1, HLA-DQB2, HLA-DRA, HLA-DRB1, HLA-DRB5, HMGA1, HMGN2, HMOX1, HNMT, HNRNPU, HOOK3, HPS1, HPS3, HPSE, HRH2, HSBP1, HSD17B11, HSPA1A, HSPA6, HSPBAP1, HVCN1, IDO1, IER3, IER5, IFI27L2, IFI30, IFI35, IFI6, IFIT2, IFIT3, IFITM3, IFNAR2, IFNGR1, IFNGR2, IGFLR1, IGSF6, IKBKE, IKZF1, IL10, IL10RA, IL10RB, IL15, IL17RA, IL18, IL1B, IL1RN, IL27, IL4I1, IL6R, IMPA2, IMPDH1, INAFM1, INAFM2, INPPL1, INSIG1, IPMK, IPO7, IQGAP1, IQSEC1, IRAG1, IRAK3, IREB2, IRF2BP2, IRF5, IRF7, IRF8, IRGQ, IRS2, ISG15, ITGA4, ITGAL, ITGAM, ITGAX, ITGB2, ITPK1, ITPR2, ITPRID2, ITPRIP, ITPRIPL2, IVNS1ABP, JAK2, JAK3, JAML, JARID2, JAZF1, JDP2, JMJD1C, JOSD2, JPT1, JTB, JUND, KBTBD11, KBTBD8, KCNAB2, KCNC3, KCNE1, KCNE3, KCNJ10, KCNJ2, KCNK13, KCNK6, KCNMA1, KCNMB1, KCNQ1, KCTD12, KCTD20, KDM1B, KDM3B, KDM6B, KDM7A, KGD4, KIAA0232, KIAA0513, KIAA0930, KIDINS220, KIF1B, KIF22, KLF16, KLF3, KLF4, KLHDC7B, KLHL18, KLHL5, KLHL8, KMO, KMT2C, KSR1, KYNU, LACC1, LACTB, LAIR1, LAMTOR1, LAMTOR2, LAMTOR4, LAP3, LAPTM5, LARP1, LARP4B, LASP1, LAT2, LCP1, LCP2, LENG8, LFNG, LGALS1, LGALS2, LGALS3, LGALS8, LGALS9, LHFPL2, LILRA1, LILRA2, LILRA5, LILRA6, LILRB1, LILRB2, LILRB3, LILRB4, LIMD2, LIMS1, LIN7A, LIPA, LIPN, LITAF, LKAAEAR1, LMNB1, LMO2, LNPEP, LOXL3, LPAR1, LPCAT1, LPCAT2, LPGAT1, LRCH4, LRMDA, LRP1, LRRC25, LRRC58, LRRC59, LRRC8C, LRRC8D, LRRFIP1, LRRK1, LRRK2, LSM10, LSM4, LSM6, LSM7, LSP1, LST1, LTA4H, LTB4R, LTBR, LY86, LY96, LYL1, LYN, LYPD2, LYSET, LYSMD2, LYST, LYZ, M6PR, MACROH2A1, MAFB, MAFG, MAFK, MAML3, MAN2A1, MAN2B1, MANBA, MAP2K1, MAP2K3, MAP3K1, MAP3K11, MAP3K2, MAP3K3, MAP3K5, MAP3K7CL, MAP3K8, MAPK1, MAPK14, MAPKAPK3, MAPRE1, MARCKS, MARCO, MARF1, MARVELD1, MAST3, MASTL, MAT2A, MBD2, MBNL1, MBOAT7, MCEMP1, MCL1, MCOLN1, MCRIP2, MCTP1, MCUB, ME2, MED13, MED13L, MED28, MEF2A, MEF2C, MEFV, MEGF9, MERTK, METRNL, METTL22, METTL9, MFN2, MFSD1, MFSD12, MFSD2A, MGAT1, MGST1, MICAL1, MICB, MICOS10, MICU1, MIDN, MIEN1, MIIP, MILR1, MIS18BP1, MKNK1, MKNK2, MKRN1, MLXIP, MMP17, MMP24OS, MNDA, MNT, MOB1A, MOB1B, MOB3A, MPEG1, MPO, MR1, MRPL23, MRPL52, MRPL54, MRTFA, MS4A14, MS4A4A, MS4A6A, MS4A7, MSR1, MSRB1, MSRB2, MT2A, MTCH2, MTF1, MTHFD2, MTHFD2L, MTHFR, MTMR10, MTMR11, MTMR14, MTMR3, MTMR6, MTPN, MTSS1, MVP, MX2, MXD1, MXD3, MYBPC3, MYCBP, MYCL, MYD88, MYL6, MYO1F, MYO1G, MYO5A, MYO9B, MYOF, NAA38, NAA50, NAAA, NABP1, NACA, NACC2, NADK, NAF1, NAGA, NAGK, NAIP, NAMPT, NANS, NAP1L1, NAPRT, NBEAL2, NBN, NBPF10, NBPF14, NBPF19, NBPF26, NBPF9, NCEH1, NCF1, NCF2, NCF4, NCKAP1L, NCKAP5L, NCOA2, NCOA3, NCOA4, NCOR2, NCSTN, NDST2, NDUFA11, NDUFA13, NDUFA2, NDUFA3, NDUFAB1, NDUFB1, NDUFB2, NDUFB5, NDUFB7, NDUFS6, NDUFS7, NDUFV3, NEDD8, NEFH, NEK6, NETO2, NEU3, NEURL1, NFAM1, NFE2, NFE2L2, NFIL3, NFKB1, NFKBIE, NFKBIZ, NIBAN1, NICOL1, NIN, NINJ1, NINJ2, NIPSNAP2, NIPSNAP3A, NKIRAS2, NLN, NLRC4, NLRP12, NLRP3, NMI, NOD2, NOP10, NOTCH2, NPC2, NPL, NPTN, NQO2, NR1I3, NR4A1, NR4A2, NR4A3, NRAS, NRBF2, NRG1, NRGN, NRIP1, NRROS, NSA2, NSF, NSMAF, NSMF, NUDT1, NUDT16, NUDT3, NUFIP2, NUMB, NUP214, NUP50, NUP58, NUP62, NUS1, OAS1, OAS2, OAS3, OAZ1, OAZ2, ODAD3, OGFR, OGFRL1, OLFML2B, OLIG1, OLR1, OPA1, OPRL1, ORAI3, OSBPL11, OSBPL8, OSCAR, OSM, OSTF1, OSTM1, OTUD1, OTULINL, OXA1L, OXR1, OXSR1, P2RX1, P2RX4, P2RX7, P2RY13, P2RY2, P2RY6, PABPC1, PABPC3, PABPC4, PABPN1, PACSIN2, PADI2, PADI4, PAFAH1B2, PAG1, PAK1, PAK2, PALLD, PANK2, PAPOLA, PAPSS1, PAPSS2, PARL, PARP14, PARP9, PARVG, PATL1, PBX2, PBX3, PCBP1, PCGF5, PCYT1A, PDE1B, PDE4B, PDE6G, PDLIM5, PDP1, PDXK, PEA15, PEAK3, PECAM1, PELI1, PELI2, PELI3, PER1, PET100, PFDN5, PFKFB2, PFKFB3, PFKFB4, PFKL, PFN1, PGAM1, PGD, PGGT1B, PGLS, PGP, PHACTR1, PHC2, PHF19, PIAS1, PICALM, PID1, PIK3AP1, PIK3CB, PIK3CD, PIK3CG, PIK3R5, PILRA, PITPNA, PITPNM1, PKD2L1, PKIB, PKM, PKN1, PLA2G4A, PLA2G7, PLAC8, PLAGL1, PLAGL2, PLAUR, PLB1, PLBD1, PLCB2, PLD4, PLEC, PLEK, PLEKHA2, PLEKHB2, PLEKHO1, PLEKHO2, PLIN2, PLIN3, PLPPR2, PLSCR1, PLXDC2, PLXNB2, PLXNC1, PMAIP1, PMVK, PNPLA6, PNPLA8, POGK, POLD4, POLE4, POLR1D, POLR2L, POMP, POU2F2, PPARGC1B, PPCDC, PPIF, PPIP5K2, PPM1F, PPM1L, PPM1M, PPP1CA, PPP1CB, PPP1CC, PPP1R12C, PPP1R15B, PPP1R17, PPP1R9B, PPP3R1, PPP4C, PPP4R3A, PPT1, PPTC7, PRAM1, PRDX3, PRELID1, PREX1, PRKACA, PRKAG2, PRKAR1A, PRKCB, PRKCD, PRMT2IP, PROK2, PRR11, PRR13, PSAP, PSEN1, PSENEN, PSMA4, PSMA7, PSMB10, PSMB3, PSMB4, PSMB8, PSMB9, PSME2, PSRC1, PSTPIP2, PTAFR, PTBP3, PTDSS1, PTEN, PTGIR, PTGS1, PTGS2, PTK2B, PTP4A1, PTP4A2, PTPN12, PTPN18, PTPN2, PTPN6, PTPRC, PTPRE, PTPRJ, PTPRO, PTRHD1, PTX3, PUM1, PUM2, PYCARD, PYGL, QKI, QPCT, QSER1, QSOX1, RAB10, RAB11FIP1, RAB20, RAB21, RAB24, RAB31, RAB32, RAB34, RAB39A, RAB3A, RAB3D, RAB5IF, RAB7A, RABGAP1L, RAC1, RAE1, RALB, RANBP2, RAP1A, RAP1GAP2, RAP2A, RAP2B, RAPGEF1, RARA, RASA3, RASGEF1B, RASGRP2, RASGRP4, RASSF2, RASSF3, RASSF4, RASSF5, RB1, RBBP8, RBFOX3, RBIS, RBM12, RBM47, RBPJ, RBX1, RCBTB2, RCC2, RCOR1, REEP4, REL, RELB, RELCH, RELT, REPS1, RETN, RGL1, RGS10, RGS18, RGS19, RGS2, RHBDF2, RHOA, RHOB, RHOG, RHOQ, RHOT1, RIC1, RILP, RILPL2, RIN1, RIN2, RIN3, RIOK3, RIPK2, RIPOR2, RIT1, RNASE2, RNASE6, RNASEH2B, RNASET2, RNF114, RNF13, RNF130, RNF135, RNF138, RNF141, RNF144B, RNF149, RNF181, RNF19B, RNF41, RNF44, RNH1, RNPEP, RNPEPL1, ROCK1, ROGDI, RPH3A, RPL12, RPL18A, RPL21, RPL23, RPL26, RPL28, RPS11, RPS13, RPS15, RPS16, RPS24, RPS6KA1, RPS6KA4, RPS6KC1, RPS9, RRAGC, RRAGD, RREB1, RRM2B, RRP12, RRP7A, RSL1D1, RTN1, RTN3, RTN4, RUFY3, RUMY1, RUNX1, RXRA, RYBP, S100A10, S100A11, S100A12, S100A4, S100A6, S100A8, S100A9, S100P, S100Z, S1PR3, S1PR4, SAMD4A, SAMD8, SAMD9L, SAMHD1, SAMSN1, SAMTOR, SAP25, SAP30, SAT2, SCAF11, SCAND1, SCIMP, SCLT1, SCNM1, SCPEP1, SCRN1, SDCBP, SDHB, SDS, SDSL, SEC11A, SEC14L1, SEC23B, SEC23IP, SEC61G, SECTM1, SELENOH, SELL, SELPLG, SEMA4D, SERF2, SERP1, SERPINA1, SERPINB1, SERPINB2, SERPINB8, SERPINB9, SERTAD2, SESTD1, SETX, SF3B5, SFPQ, SFT2D1, SFT2D2, SFTPD, SGK1, SGK3, SGMS2, SGPL1, SGTB, SH2B2, SH2B3, SH3BGRL3, SH3BP1, SH3BP2, SH3TC1, SHKBP1, SHOC2, SHTN1, SIDT2, SIGLEC1, SIGLEC10, SIGLEC12, SIGLEC14, SIGLEC5, SIGLEC7, SIGLEC9, SIK1, SIPA1L1, SIPA1L2, SIRPA, SIRPB1, SIRPB2, SIRPD, SKAP2, SKIL, SLAMF8, SLC11A1, SLC12A6, SLC12A9, SLC15A2, SLC15A3, SLC15A4, SLC16A3, SLC16A6, SLC19A1, SLC1A3, SLC1A4, SLC20A1, SLC22A15, SLC24A4, SLC25A19, SLC25A24, SLC25A3, SLC25A37, SLC25A40, SLC27A3, SLC2A3, SLC2A6, SLC30A1, SLC31A1, SLC31A2, SLC36A1, SLC36A4, SLC37A2, SLC39A11, SLC39A4, SLC43A2, SLC43A3, SLC46A2, SLC5A3, SLC66A3, SLC6A6, SLC71A2, SLC7A7, SLC8A1, SLC8B1, SLCO3A1, SLFN11, SLIRP, SLX1A, SMAP2, SMARCD3, SMCHD1, SMCO4, SMCR8, SMPDL3A, SNAP23, SNAP29, SNCA, SNF8, SNN, SNRPG, SNTB1, SNX10, SNX11, SNX17, SNX18, SNX2, SNX20, SNX24, SNX27, SNX29, SNX3, SNX30, SNX5, SNX8, SOAT1, SOCS3, SOD2, SORD, SORL1, SORT1, SOS2, SP1, SP110, SP3, SPAST, SPCS3, SPDYA, SPECC1, SPG11, SPG21, SPI1, SPINT2, SPN, SPNS1, SPOPL, SPRED1, SPTLC2, SQOR, SRA1, SRC, SRD5A1, SRD5A3, SRGAP2, SRGAP2C, SRGN, SSH2, SSR1, SSR3, ST14, ST3GAL5, ST3GAL6, ST8SIA4, STAB1, STAC3, STARD4, STAT1, STAT2, STAT6, STEAP4, STK10, STK11, STK11IP, STK17B, STK24, STK32C, STK38, STK38L, STK40, STMP1, STX10, STX11, STX12, STX6, STX7, STXBP2, SUFU, SULF2, SULT1A1, SULT1B1, SUMO3, SUPT4H1, SURF1, SUSD1, SUSD6, SVBP, SYK, SYNGR2, SYNJ1, TAB2, TAF10, TAF13, TALDO1, TANGO2, TAOK1, TAOK3, TATDN3, TAX1BP1, TBC1D1, TBC1D10B, TBC1D2, TBC1D8, TBC1D9, TBCA, TBXAS1, TCF7L2, TCIRG1, TCOF1, TENT2, TENT4A, TENT4B, TENT5A, TEP1, TESC, TET2, TET3, TFCP2, TFEB, TFEC, TFRC, TGFB1, TGFBI, TGFBR1, TGOLN2, THBD, THBS1, THEMIS2, THG1L, THOC6, TIAM1, TIFAB, TIGAR, TIMM13, TIMM8B, TIMP2, TIPE2, TKT, TLE3, TLN1, TLR1, TLR2, TLR4, TLR5, TLR6, TM6SF1, TM9SF2, TMBIM4, TMED5, TMED7, TMED8, TMEM106A, TMEM121B, TMEM123, TMEM127, TMEM131, TMEM131L, TMEM150B, TMEM154, TMEM160, TMEM167A, TMEM167B, TMEM170B, TMEM176A, TMEM176B, TMEM191C, TMEM219, TMEM256, TMEM268, TMEM33, TMEM51, TMEM52B, TMEM91, TMPO, TMSB10, TMT1A, TMTC2, TNFAIP2, TNFAIP6, TNFRSF10B, TNFRSF14, TNFRSF1A, TNFRSF1B, TNFRSF8, TNFSF10, TNFSF13B, TNKS2, TNNI2, TNNT1, TNRC18, TOM1, TOMM40L, TOR2A, TOR4A, TPI1, TPK1, TPM3, TPMT, TPP1, TPP2, TPPP3, TRAF3, TRAPPC1, TRAPPC11, TRAPPC5, TREM1, TREM2, TRIB1, TRIM14, TRIM22, TRIM25, TRIM33, TRIM36, TRIM38, TRIM7, TRIM8, TRIP12, TRMT1, TRPM2, TRPS1, TSC22D2, TSEN34, TSHZ3, TSPAN32, TSPO, TSPOAP1, TTC7A, TTYH2, TTYH3, TUBA1A, TUG1, TUT7, TWF2, TXNDC17, TYK2, TYMP, TYROBP, UBA3, UBA52, UBAC1, UBASH3B, UBE2B, UBE2D1, UBE2D3, UBE2E1, UBE2E2, UBE2F, UBE2J1, UBE2K, UBE2L6, UBE2R2, UBE2W, UBL3, UBL5, UBP1, UBR4, UBXN11, UBXN2B, UCHL3, UCP2, UHMK1, ULK2, UNC119, UNC93B1, UPK3A, UPP1, UQCC2, UQCR10, UQCR11, UQCRB, UQCRC1, UQCRFS1, UQCRH, UQCRQ, USP10, USP15, USP25, USP3, USP32, USP6, UTF1, UTRN, VAMP3, VAMP5, VAMP8, VASH1, VASP, VAV1, VCAN, VCPIP1, VDAC1, VDR, VEGFA, VENTX, VIPR1, VMO1, VMP1, VNN1, VNN2, VPS13C, VPS29, VPS35, VPS37C, VPS41, VRK2, VSIR, VSTM1, VTI1B, WAC, WARS1, WASF2, WASHC2C, WASHC4, WDFY2, WDFY3, WDFY4, WDR1, WDR11, WDR26, WDR81, WDR83OS, WIPF1, WNK1, WSB1, WSB2, WWP2, XPO1, XPO6, XRCC4, XRN2, XYLT1, YBX1, YBX3, YIF1B, YTHDF3, YWHAB, YWHAG, YWHAH, YWHAZ, ZBED11, ZBTB18, ZBTB34, ZBTB7B, ZDHHC1, ZDHHC20, ZDHHC7, ZEB2, ZFAND3, ZFAND5, ZFHX3, ZFP36L1, ZFYVE16, ZG16B, ZGLP1, ZMIZ1, ZNF106, ZNF117, ZNF217, ZNF267, ZNF277, ZNF316, ZNF331, ZNF385A, ZNF467, ZNF511, ZNF516, ZNF524, ZNF581, ZNF655, ZNF703, ZNF706, ZNF710, ZNF804A, ZNG1A, ZNG1B, ZNRF2, ZSWIM6, ZYX
